Paper: PMC5487530
Source: Rummagene, which extracts columns of genes from supplementary tables. Genes are given as human symbols even where the study used another organism, and not in the table's order.

Column: fphar-08-00423.nxml--Abbreviation
Caption: Table **1**  List of investigated genesACTB∗GAPDHALAS1∗RPL13A∗PPIARRN18S∗HTR2AEGR1EGR2EGR3
Genes (9): ACTB, ALAS1, EGR1, EGR2, EGR3, GAPDH, HTR2A, PPIA, RPL13A
